Paper: PMC9730685
Gene lists read by software from the paper's tables and supplementary files (Rummagene). Names were converted to human gene symbols, whatever the organism studied; row order is not kept.

Column: 12865_2022_Article_531.pdf-5-Gene
Genes (13): IGFL1 IL13 IL13RA1 IL17A IL19 IL2 IL22 IL4 IL4R LORICRIN STAT3 STAT6 TSLP
